Source: Rummagene, which extracts columns of genes from supplementary tables. Genes are given as human symbols even where the study used another organism, and not in the table's order.

Genes (12): RPS28, HTR1E, RPS19, RPS27, FAU, RPS24, RPS26, RPS29, RPS25, RPS21, RPS23, RPS20
Column: sciadv.ads7154_sm.pdf-4-S18

Paper: PMC12007568
